Paper: PMC10314378
Gene lists read by software from the paper's tables and supplementary files (Rummagene). Names were converted to human gene symbols, whatever the organism studied; row order is not kept.

Column: 41021_2023_Article_277.pdf-4-Wild; 41021_2023_Article_277.nxml--Wild_type_codon
Caption: mutation in one case and 16 substitution mutations, of which the p.R248Q occurred in **3**  List of previously reported TP53 mutations present in our study population&TCCCCGTACCATATCGTGAGTTGTTGCGGCCGGAGGCGTCGA
Genes (9): TGM2 GGT1 UGT8 CGA SFXN1 AGT ATM CAT GGCT
